Gene lists read by software from the paper's tables and supplementary files (Rummagene). Names were converted to human gene symbols, whatever the organism studied; row order is not kept.

Genes (20): AGO2, CCN2, CDCP1, DNMT1, EGFR, GPD1, KIT, MEF2C, MEOX2, MSX2, MXI1, NR2F2, PIAS3, PPP1CA, PRKCA, ROCK1, RUNX1, TCF4, TIMP3, TNRC6A
Column: oncotarget-08-87054.nxml--Target

Paper: PMC5675615
